Source: Rummagene, which extracts columns of genes from supplementary tables. Genes are given as human symbols even where the study used another organism, and not in the table's order.

Genes (19): CCL19, CD27, CD3E, CD79A, CORO1A, CXCL10, CXCL9, CXCR4, GZMK, IL21R, ITGAL, LCN2, LYZ, MMP7, MMP9, PPARG, PTPRCAP, SELL, SLAMF7
Column: 41598_2025_Article_89344.nxml-Table_1-node_name

Genes (30): ADH1B, ADH5, ANGPT1, C1orf198, CACHD1, CAV2, CHRDL1, CYB5A, FAXDC2, GHR, GULP1, HADH, HLF, HNMT, LARP6, MGST1, MXRA7, PEX19, PGM1, PGRMC2, PHYH, PRDX6, PRXL2A, SSPN, STXBP1, TGFBR3, THSD4, TMEM100, TSKU, TUSC1
Column: 41598_2025_89344_MOESM1_ESM.pdf-0-id

Genes (38): ADIPOR2, AKAP12, ALDH2, AMOTL2, APCDD1, ATXN1L, BEX3, C2orf76, CAT, CFH, ECRG4, ENPP6, FMO3, GPAM, GPR146, ITGB5, LEPR, LRRN4CL, MEST, NTRK2, OLFML2A, OMD, PBX1, PCDH18, PLIN1, PLPP3, PLSCR4, RNASE4, RNF11, SH3D19, SLC17A9, SLC24A3, SNX21, SVBP, TCF7L1, THRB, TIMP4, WLS
Column: 41598_2025_89344_MOESM1_ESM.pdf-1-FKBP1B

Genes (39): ADIPOQ, ALDH3A2, BNIP3L, BRD3OS, CAB39L, CDO1, CIDEC, CORO2B, CPE, CYSTM1, DEF6, EPHX1, F8, GBE1, GPC6, GSTM3, HPGDS, LIMD2, LVRN, LYVE1, MAMDC2, MAOA, MN1, NDN, NTAN1, OLFML1, PCOLCE2, PPL, PPP1R1A, PRKAR2B, RTL8A, SEPTIN11, THRSP, TNMD, TUBB2A, UGDH, USP53, ZBP1, ZNF704
Column: 41598_2025_89344_MOESM1_ESM.pdf-2-IGFBP6

Genes (40): ACACB, ADAMTS5, ALDH6A1, AOC3, AOX1, AR, ARLN, CAVIN2, CYBRD1, EAPP, EFHD1, EHBP1, FABP4, FTO, GSTM5, IGSF10, KLB, MZB1, NDNF, NECAB1, NEK7, NFIA, NPR3, PARVA, PLAT, PLPP1, PNMA1, RBMS3, RORB, RTL8C, S100B, SCARA5, SEPTIN10, SMIM3, SORBS1, TCIRG1, TMEM255A, VIT, YAP1, ZFYVE21
Column: 41598_2025_89344_MOESM1_ESM.pdf-3-GNG12

Genes (41): ABL1, ACAP1, ADH1C, AKR1C3, ALDH1A1, ARHGAP21, ASPA, AVPI1, AXL, BOK, CD34, CNRIP1, CPED1, EID1, EPB41L1, EPDR1, FERMT2, FGF10, FGFBP2, GAS1, HCAR1, HEBP1, KDSR, LEPROT, MFAP4, MRAP, MTURN, NTN4, PDGFD, PDK4, RPS27L, SEMA3G, SESTD1, SLC2A10, SUCLA2, SVIL, SYNC, VKORC1L1, YWHAG, ZAP70, ZNF423
Column: 41598_2025_89344_MOESM1_ESM.pdf-4-OLFM2

Genes (37): ACSL1, ADAM19, ADIRF, ANO6, BEX4, C15orf61, CAV1, CD79A, CETN2, CRYBG3, CYB5R3, DIAPH2, DNMBP, EBF1, ECI2, FHL1, G0S2, GNAI1, HSPB6, IGK, LPL, MYH10, OGN, PAM, PCYOX1, PJA1, PLAAT3, PTPRCAP, RBP4, SBF2, SC5D, SGCG, SLC19A3, SLC29A1, TMC6, TPRG1, WASF3
Column: 41598_2025_89344_MOESM1_ESM.pdf-5-LHFP

Genes (39): ABHD14B, ACADL, ACKR3, ADGRA2, ARMCX1, CAP2, CD36, CFD, CSTA, DDR2, ETFRF1, EXTL2, FKBP9, FMO2, GALNT15, GYG2, LIMA1, MAN1A1, MFAP5, MT1M, MTARC1, NDFIP1, RAB33B, RAMP2, RRAS, RSPO3, SCP2, SDC2, SNX7, SUCLG2, TBC1D10C, TMC8, TMEM132C, TMEM200B, TNS1, VTI1B, ZCCHC24, ZFHX4, ZNF521
Column: 41598_2025_89344_MOESM1_ESM.pdf-6-PIM2

Genes (9): EYA1, HIF3A, OSR2, PCK1, PDE3B, PKD2, TJP1, TSPYL5, ZFPM2
Column: 41598_2025_89344_MOESM1_ESM.pdf-7-AX747826

Genes (6): CAPN13, HOXD10, RBM24, SLC6A19, ST6GAL2, TIGD6
Column: 41598_2025_89344_MOESM1_ESM.pdf-8-id

Genes (9): CCL11, CLDN8, CNTN3, DPP10, GHR, IFITM3, PNLIPRP2, RNF125, VLDLR
Column: 41598_2025_89344_MOESM1_ESM.pdf-9-IGKV1D-13

Genes (9): ABCB1, BTG3, C2, CDC14A, GPBP1L1, MYH15, SLC2A12, SRM, THRB
Column: 41598_2025_89344_MOESM1_ESM.pdf-10-79

Genes (14): AKAP9, ANO5, ARPC1B, BST2, HOXD11, IFITM1, IFITM2, INSYN2A, MYDGF, NBEAL1, NTRK2, PPARGC1A, RUNDC3B, TTPA
Column: 41598_2025_89344_MOESM1_ESM.pdf-11-IMPDH1

Genes (13): AKAP7, CHPF, CHPT1, CYGB, GK5, LPCAT1, MAB21L3, PLVAP, RMDN2, RPS6KA6, S100A11, TNNC1, UGT2A3
Column: 41598_2025_89344_MOESM1_ESM.pdf-12-Unnamed_0

Genes (11): ATP8A1, BRINP3, C1R, CIMAP1B, GNPTAB, ISG20, MGAT1, MTARC2, PREB, TIPE1, UQCRC2
Column: 41598_2025_89344_MOESM1_ESM.pdf-13-TSEN2

Genes (12): ABCA5, ABCC1, ACVR2A, CD81, GPX1, IL15RA, MAP3K15, SLC13A2, STOM, SYCP3, TIMP1, VPS13A
Column: 41598_2025_89344_MOESM1_ESM.pdf-14-Unnamed_0

Genes (14): COL18A1, ENG, IP6K2, IYD, MIF, NICOL1, PECAM1, PXDN, SH3GL1, SHMT2, SYT17, TRPM6, ZNF763, ZNF91
Column: 41598_2025_89344_MOESM1_ESM.pdf-15-NR5A2

Genes (9): ADD3, CCDC14, CDC25B, COL6A3, HOXD13, IRAK1, PDCD4, SDF2L1, SLC35G1
Column: 41598_2025_89344_MOESM1_ESM.pdf-16-Unnamed_0

Genes (14): ADGRA3, BCKDK, CD74, DENND4C, DERL3, EFEMP2, LEAP2, MLLT3, MOB3B, RGCC, SIAE, SLAMF7, SRPRA, ZDHHC23
Column: 41598_2025_89344_MOESM1_ESM.pdf-17-NAPEPLD

Genes (11): CCL2, COL4A1, COL6A1, ENTREP2, HAVCR1, SATB2, SMARCB1, SPON2, TPH1, WARS1, ZNF711
Column: 41598_2025_89344_MOESM1_ESM.pdf-18-Unnamed_0

Genes (12): C1QC, COL5A1, FMO4, FTSJ1, FUT8, FXYD5, GAB1, ILDR1, LNPK, RFLNB, SDC3, SELENOM
Column: 41598_2025_89344_MOESM1_ESM.pdf-19-USP12

Genes (13): APLNR, COTL1, CRELD2, DCPS, ECM1, FKBP11, GRK5, HLA-DRB1, KLHL8, PCOLCE, RAVER2, SLC36A1, ZNF593
Column: 41598_2025_89344_MOESM1_ESM.pdf-20-Unnamed_0

Genes (11): APOL1, BLVRA, C1QB, CCDC167, GCOM1, OXR1, PLCE1, SLC22A5, SLC30A4, TMEM98, UBE2L6
Column: 41598_2025_89344_MOESM1_ESM.pdf-21-IGL

Genes (13): BGN, CASD1, CHN2, LAMB2, OLFM4, PIGN, PRAF2, RAMP2, SCN9A, TCIRG1, TGFBI, VWF, ZNF141
Column: 41598_2025_89344_MOESM1_ESM.pdf-22-Unnamed_0

Genes (12): ADGRL4, APOE, ARHGAP42, BACE2, C1S, CCDC183, ORAI1, RELCH, RPS6KA2, USP30, VANGL2, ZDHHC7
Column: 41598_2025_89344_MOESM1_ESM.pdf-23-HLA-DMA

Genes (11): COL1A1, CSF1R, MAN2B1, MTM1, PIM2, PLEKHO2, PPP1R18, PPP2R3A, SERPING1, SYTL1, ZYX
Column: 41598_2025_89344_MOESM1_ESM.pdf-24-Unnamed_0

Genes (12): ATG14, FANK1, LOXL2, MANF, PEA15, PRKACB, RGS5, RRN3, SLC15A3, SLC26A2, SNAPC3, TEAD4
Column: 41598_2025_89344_MOESM1_ESM.pdf-25-SHKBP1

Genes (12): BLCAP, C1QA, CFAP44, EHD2, PRDX4, RPL22L1, SLC22A4, TBXAS1, TMEM158, TPST2, TSPAN11, UBE2S
Column: 41598_2025_89344_MOESM1_ESM.pdf-26-Unnamed_0

Genes (10): AEBP1, DEPDC7, DOK2, ELMO1, ERMP1, NID1, PLTP, RNF152, TAP1, TLN2
Column: 41598_2025_89344_MOESM1_ESM.pdf-27-WDR54

Genes (14): ADA, APOL3, CIPC, CXCL1, GRAMD2B, LYZ, MAD2L2, NBPF1, PCDH18, PLEKHO1, PRLR, SRI, VAMP5, WFS1
Column: 41598_2025_89344_MOESM1_ESM.pdf-28-Unnamed_0

Genes (18): CD27, CD79A, CXCL10, CXCL9, CXCR4, CYTIP, FGD3, GZMK, IL21R, ITGAL, MAOA, MMP7, MMP9, NTRK2, PCK1, RAC2, SELL, ZBP1
Column: 41598_2025_89344_MOESM1_ESM.pdf-50-node2

Genes (16): CD3E, CD79A, CXCL10, CXCL9, CXCR4, FCRL5, GZMK, IL21R, ITGAL, LCN2, LYZ, MMP7, MMP9, RHOH, SELL, TBC1D1
Column: 41598_2025_89344_MOESM1_ESM.pdf-51-CD79A

Genes (15): CXCL9, CXCR4, FGD3, GZMK, IL21R, ISG20, ITGAL, LCN2, MMP7, MMP9, PPARG, RAC2, RHOH, SELL, ZBP1
Column: 41598_2025_89344_MOESM1_ESM.pdf-52-0C

Genes (10): CXCL9, CXCR4, CYTIP, DERL3, DMBT1, FCRL5, GZMK, IKZF3, IL21R, ITGAL
Column: 41598_2025_89344_MOESM1_ESM.pdf-53-Unnamed_0

Genes (16): CXCR4, CYTIP, FCRL5, IL21R, ITGAL, KLHL6, LCN2, LYZ, MMP7, MMP9, MUC5B, P2RY8, PPARG, RAC2, RHOH, SELL
Column: 41598_2025_89344_MOESM1_ESM.pdf-53-7

Genes (13): KCNA3, LCN2, LYZ, MAOA, MMP7, MMP9, MUC5B, MXI1, NRIP1, P2RY8, PCK1, PRDX6, RAC2
Column: 41598_2025_89344_MOESM1_ESM.pdf-54-ITGAL

Genes (11): LYZ, MMP7, MMP9, MUC5B, NTRK2, OLFM4, PCK1, PPARG, RAC2, SELL, THRB
Column: 41598_2025_89344_MOESM1_ESM.pdf-54-SELL

Genes (9): CD247, CD27, CD3D, CD3G, CD79A, CXCL11, CXCL9, GZMK, SELL
Column: 41598_2025_89344_MOESM1_ESM.pdf-78-Unnamed_0

Genes (9): CCL19, CD247, CD27, CD3E, CD79A, CXCL10, CXCL9, GZMK, SELL
Column: 41598_2025_89344_MOESM1_ESM.pdf-78-Unnamed_1

Genes (5): CCL21, CCL5, CD79B, GZMA, IL2RB
Column: 41598_2025_89344_MOESM1_ESM.pdf-79-CD3G

Genes (14): CCL19, CCL21, CCL5, CD247, CD27, CD3D, CD3E, CD3G, CD79A, CXCL10, CXCL11, CXCL9, GZMK, SELL
Column: 41598_2025_89344_MOESM1_ESM.pdf-79-CD3D

Genes (6): CD8A, IL2RB, JCHAIN, LCK, STAT1, TRAT1
Column: 41598_2025_89344_MOESM1_ESM.pdf-80-IL2RB

Genes (16): CCL19, CCL21, CCL5, CD247, CD27, CD3D, CD3E, CD3G, CD79B, CXCL10, CXCL11, CXCL9, GZMA, GZMK, IL2RB, SELL
Column: 41598_2025_89344_MOESM1_ESM.pdf-80-CCL5

Genes (18): CCL19, CCL21, CD247, CD27, CD3D, CD3E, CD3G, CD69, CD79A, CD79B, CD8A, CXCL9, GZMK, IL2RB, JCHAIN, LCK, SELL, TRAT1
Column: 41598_2025_89344_MOESM1_ESM.pdf-81-IL2RB

Genes (6): CCL19, CD79A, CXCL9, GZMK, ITGAL, MMP9
Column: 41598_2025_89344_MOESM1_ESM.pdf-82-LTB

Genes (27): CCL19, CCL21, CCL5, CD247, CD27, CD3D, CD3E, CD3G, CD69, CD79A, CD79B, CD8A, CXCL10, CXCL11, CXCL9, CXCR4, GZMA, GZMK, IL2RB, JCHAIN, LCK, LTB, MMP9, POU2AF1, SELL, STAT1, TRAT1
Column: 41598_2025_89344_MOESM1_ESM.pdf-82-POU2AF1

Genes (9): CD27, CD3E, CD79A, CXCL10, CXCL9, CXCR4, GZMK, MMP9, SELL
Column: 41598_2025_89344_MOESM1_ESM.pdf-83-Gene; 41598_2025_89344_MOESM1_ESM.pdf-84-SELL; 41598_2025_89344_MOESM1_ESM.pdf-85-SELL

Genes (6): CD3E, CXCL10, CXCL9, CXCR4, GZMK, SELL
Column: 41598_2025_89344_MOESM1_ESM.pdf-86-CXCL9

Paper: PMC11871363
